Source: Rummagene, which extracts columns of genes from supplementary tables. Genes are given as human symbols even where the study used another organism, and not in the table's order.

Genes (9): ANXA4, GLT1D1, HSPA8, HSPD1, HSPE1, PHB1, PPIA, PRDX4, SOD2
Column: 41598_2017_Article_12195.nxml--Symbol
Caption: spots showed dose dependent expression profile. Significant (P < 0.05) changes were noticed in **1**  Proteins with significantly lower or higher expressions in BPA treated germ cells and control groupsControlApoptosis inductionPPIAANXA4Oxidative stressSOD2PRDX4Fertility related proteinPHBProtein conformation and prevention of unwanted protein foldingHSPE1HSPD1HSPA8Diverse range of polysaccharide formationGLT1D1

Paper: PMC5605497
